Gene lists read by software from the paper's tables and supplementary files (Rummagene). Names were converted to human gene symbols, whatever the organism studied; row order is not kept.

Genes (814): AASDH, ABAT, ABCC1, ABCC2, ABHD10, ABRAXAS1, ACAA1, ACACB, ACOT13, ACP5, ACSF2, ACTR3C, ADAMTS10, ADAP1, ADAR, ADH6, ADPGK, AEN, AGPAT1, AIG1, AKAP7, AKR1C1, AKR1C8, AMMECR1L, ANKFY1, ANKRD40, ANKRD42, ANO6, ANP32B, ANPEP, ANTXR2, AP2B1, AP4M1, APC, APIP, APOBR, APOL6, APOLD1, APP, APPL2, AQP3, ARAP2, AREG, ARF4, ARHGAP11A, ARHGEF37, ARID4A, ARNT, ARPC3, ARPC4, ARRDC4, ART3, ARV1, ASAH2B, ASB8, ASNS, ASPRV1, ATF7IP, ATP1A1, ATP6V0E1, ATP6V1G1, AVPI1, AXIN1, B3GNT3, B4GALNT2, B4GALT5, BACE1, BAG3, BAIAP3, BARD1, BAX, BCL10, BCL2L13, BCL2L15, BCL3, BEAN1, BICD2, BMAL1, BMP2K, BRD2, BRF2, BRI3, BTAF1, BTBD10, BTD, BTG1, BTN2A2, C1D, C1orf198, C1orf74, C20orf203, C22orf15, CA14, CALB1, CALM1, CAMK2G, CAMKK1, CAMKK2, CAP1, CAPG, CAPN10, CAPN12, CAPN7, CAPN8, CAPS2, CARD11, CARMIL3, CASP6, CAST, CATSPERB, CBX5, CC2D1A, CCDC125, CCDC167, CCDC18, CCDC38, CCDC77, CCDC88B, CCND3, CCT3, CCT6A, CD27, CD3G, CD4, CD47, CD72, CD82, CDC23, CDC42, CDCA7L, CDIP1, CDK2AP1, CDKAL1, CDKN1B, CDKN2D, CEACAM19, CELF2, CENPH, CEP15, CEP250, CEP290, CERK, CERS2, CERS5, CFL1, CGRRF1, CHN2, CHRM3, CHRNB1, CHTOP, CKLF, CKM, CLCN6, CLEC4F, CLK1, CLN6, CLP1, CLSTN3, CMKLR1, CMTR1, CNN2, CNTRL, COG6, COIL, COMTD1, COPA, COTL1, COX10, COX11, CPNE8, CPSF3, CR1L, CRAT, CREBRF, CREM, CRIPT, CRKL, CSRNP1, CUZD1, CYB5A, CYFIP2, CYSLTR2, DAD1, DCLRE1A, DDB2, DDIT4, DDO, DDR1, DDRGK1, DDX17, DDX28, DDX60L, DENND10, DENND6A, DGCR6, DHFR2, DHX34, DHX35, DIABLO, DNAAF3, DNAH6, DNAI3, DNAJA1, DNAJB4, DOK4, DOP1B, DRAM2, DSTN, DTX2, DTYMK, DUSP1, DUSP18, DUSP3, DUSP7, DYNC1I2, DYNLT1, ECHDC2, EEA1, EIF1AD, EIF4A1, ELF1, ELF2, ELP2, EMB, EMC2, EML6, ENPP5, ENTPD7, EPHB6, EPHX1, ERCC5, ERICH1, ERMAP, ERV3-1, ETAA1, EVA1C, FAAP24, FADS3, FAIM2, FAM169A, FBXO10, FBXO25, FBXO30, FBXO7, FCAR, FDXR, FGFR4, FIZ1, FKBP5, FKRP, FN3K, FNBP1, FNDC8, FNDC9, FOLR3, FOXK1, FOXP1, FRAT1, FTL, FUCA1, FUCA2, GABPB1, GABPB2, GADD45B, GALNT9, GALT, GAS2, GEN1, GFOD1, GGNBP2, GIMAP8, GNAI3, GNE, GNG5, GNL2, GOLGA6L4, GOLGA6L9, GOLGA8A, GOT2, GPC2, GPR22, GPR65, GPR83, GPX2, GRAMD1C, GRB2, GRPEL2, GSTCD, GSTO1, GTF2H1, GTF3C4, GTPBP10, GZMH, H1-10, HADHB, HAPLN3, HARBI1, HDHD3, HDHD5, HELZ2, HEMK2, HGD, HIP1, HIVEP3, HK2, HLA-DMB, HLA-DPB1, HMGA1, HMGB1, HNRNPC, HNRNPF, HNRNPK, HNRNPLL, HPS3, HSF2, HSPA1B, HYCC1, IDI1, IER5, IFNAR2, IFT38, IGF1R, IGFLR1, IKZF3, IL16, IL26, IL5, INSIG1, INTS8, IPMK, IREB2, IRF1, IRF2BP2, IRF3, IRF9, ISOC2, ISYNA1, ITGB2, JAML, JMJD6, JMY, KAT5, KCNJ1, KDM3B, KIAA0040, KIAA1143, KIF21B, KIF22, KISS1R, KLC1, KLF11, KLF3, KLF6, KLF7, KLHL25, KRR1, KRT79, LANCL2, LAPTM4B, LCP2, LDHA, LEPROTL1, LGALS2, LGALS9C, LGALSL, LGSN, LMBR1L, LMNA, LOXL2, LPIN2, LRCH1, LRIF1, LRP12, LRRC23, LRRC3, LRRC39, LRRFIP2, LSM10, LST1, LTN1, LY86, LYRM2, MADD, MAML2, MAN1C1, MAP2K3, MAPK3, MASP2, MBD6, MBOAT7, MCC, MCM3, MCM6, MCOLN2, MED22, MFSD12, MFSD6, MIA2, MICAL1, MICB, MIS12, MLX, MME, MMEL1, MOB3A, MON1B, MPDU1, MPST, MRFAP1, MRGBP, MRNIP, MRPL34, MRPL41, MRPL54, MRPS18B, MRPS18C, MRPS22, MRPS6, MSH2, MSTN, MTMR10, MTMR9, MTPAP, MTRES1, MYADM, MYC, MYO16, MZF1, NAB2, NADK2, NAF1, NBEAL2, NCOA2, NCSTN, NDUFA12, NDUFAF1, NDUFC2, NDUFV3, NEDD1, NEDD4L, NEIL2, NFATC2IP, NFKBIA, NFKBIL1, NIPAL2, NIPAL3, NLE1, NLGN2, NLRP7, NMRAL1, NOC2L, NOC3L, NOL9, NOP16, NOP56, NPDC1, NR1D1, NRM, NRN1, NT5DC4, NTNG2, NUCB1, NUDCD2, NUDT19, NUS1, NXT1, NYAP2, ODAD1, ODC1, OLFML1, OOEP, OPA1, OPN3, OR10AC1, OR1B1, OR1Q1, OR2L3, OR2W3, OR52N2, OR52N5, OSM, OTOF, OTUB1, OXNAD1, OXR1, PADI4, PAFAH1B1, PAIP2B, PAPLN, PAQR8, PARG, PARM1, PARP4, PBX4, PCBP2, PDK1, PFKFB4, PFKL, PFN1, PGAP3, PGLS, PHETA2, PHLPP2, PIEZO1, PIGB, PIGF, PIGM, PIGZ, PIK3CD, PIM3, PIP4K2A, PITPNM2, PITRM1, PJA2, PLAAT3, PLAGL1, PLCB2, PLD2, PLEC, PLEKHA4, PLEKHA5, PLEKHO1, PLK2, PLK3, PNKD, PNRC1, POGK, POLA2, POLR1F, POLR2E, POLR2J2, POLR2M, PP2D1, PPA1, PPIG, PPM1M, PPP1R16B, PPP2R2D, PRB3, PREP, PRNP, PRORP, PRPF3, PRSS22, PRUNE2, PRX, PRXL2B, PSAP, PSMB11, PSMB8, PTAR1, PTPRJ, PUS10, PYGB, QTGAL, R3HDM4, RAB11FIP5, RAB14, RAB6A, RABGAP1, RAE1, RALB, RALGPS1, RAP1A, RASA2, RASD1, RBCK1, RBFOX3, RBM15B, RBM19, RBM26, RCAN3, RECQL5, REEP4, REL, RERE, RFC4, RFNG, RFX7, RGS2, RHOC, RMDN2, RMND5B, RNASEL, RNF111, RNF141, RNF168, RNF185, RNF213, RNF214, RNF44, RNF7, RNF8, RPA1, RPL30, RPL31, RPL4, RPL7A, RPRD2, RPS16, RPS23, RRP1B, RSL24D1, RTN4, S100A1, SAP18, SC5D, SCRN2, SCYL3, SDK2, SEMA4D, SERTAD3, SETD4, SF3B3, SFXN3, SGCE, SGMS1, SH3D19, SH3GLB1, SHLD2, SIRT5, SKIL, SKP1, SLC14A1, SLC22A23, SLC25A13, SLC35C1, SLC37A2, SLC5A3, SLC5A6, SLC7A1, SLFN13, SLFN14, SMAD1, SMAD2, SMARCA2, SMG1, SMIM3, SMIM8, SMYD4, SNAP23, SNAP29, SNAP47, SNIP1, SNRPA, SNX17, SNX18, SNX30, SOCS1, SOCS3, SON, SORL1, SOS1, SOWAHC, SP110, SPAG9, SPATA2, SPECC1, SPMIP8, SPRY1, SQOR, SRGN, SRSF2, SRSF3, STARD3NL, STARD5, STK11, STK38, STMN3, STX16, STX1B, STX4, STYXL1, SVIP, SYTL3, TAF5L, TANC2, TANGO2, TAPBPL, TAS1R3, TASP1, TBX6, TECPR1, TENT4A, TF, TFB1M, TFB2M, TGFA, TGFBR2, TGIF1, THBS4, THEM5, THYN1, TM7SF3, TMA16, TMEM101, TMEM106A, TMEM176A, TMEM176B, TMEM216, TMEM218, TMEM230, TMEM248, TMEM65, TNFRSF10A, TNFSF12-TNFSF13, TNFSF18, TNFSF8, TOB1, TP53INP2, TPD52L1, TPM4, TRABD, TRABD2A, TRAF3, TRAF3IP3, TRAF5, TRAK1, TRAPPC9, TREML2, TRIAP1, TRIM23, TRIM26, TRIM34, TRIM35, TRIM52, TRIM58, TRIM69, TRIP12, TRMT6, TRRAP, TSNARE1, TSPAN3, TTC22, TTC28, TTC3, TTC4, TTC7A, TUBB, TUBB4B, TUBB8, TUFM, TVP23B, TXK, TXLNB, UBAC2, UBE2R2, UBE3C, UBE4A, UBLCP1, UBTF, UBXN2A, UNC13C, UNC50, USE1, USF2, USP15, USP38, USP48, VANGL1, VCF1, VEGFB, VIM, VPS37B, VPS37C, VPS9D1, VSTM1, WBP1L, WDR37, WDR55, XPNPEP1, XRN1, YIF1B, YIPF5, YPEL1, YPEL4, ZBTB1, ZBTB22, ZBTB4, ZDHHC2, ZDHHC5, ZDHHC8, ZFAND2A, ZFAND4, ZFP36L2, ZFYVE19, ZFYVE27, ZNF101, ZNF124, ZNF134, ZNF155, ZNF177, ZNF22, ZNF226, ZNF276, ZNF318, ZNF34, ZNF394, ZNF483, ZNF519, ZNF525, ZNF566, ZNF587, ZNF592, ZNF655, ZNF710, ZNF726, ZNF749, ZNF8, ZNF862, ZNF90, ZSCAN29, ZSCAN30, ZSCAN31
Column: 13059_2021_2334_MOESM1_ESM.xlsx-Table_S3-Table_S3
Caption: chosen to maximize the number of significant QTLs (Storey’s q-value < 0.05) (Additional File **1**)  Additional file 1 A master file for Table S1-8

Genes (250): ABCF1, ABHD2, ABL2, ACOX3, ADAM17, AEBP2, AGMAT, AGRN, AIM2, AKR1B1, ALDOC, ALG8, ANAPC5, ANGPTL6, APEH, ARFGAP3, ARHGAP32, ARL5B, ARL8B, ATIC, ATP6V1E1, B3GNT5, B4GALT7, BET1L, BKGD, BSG, BTG3, C17orf107, C3AR1, CAMK4, CAT, CATSPER2, CATSPERQ, CCDC88A, CCL20, CCNG1, CD9, CDKN1A, CHRNE, CIP2A, CISD2, CLEC2B, CNDP2, CNKSR1, COA8, COQ2, CRCP, CSE1L, CST7, CTDNEP1, CTNNA1, CTNNAL1, CXCL10, DCBLD1, DDX1, DDX52, DEF8, DNASE1, DNTTIP2, EIF4A3, ELOVL2, ELP3, ENTPD2, ESS2, EXOC3, EXOSC7, F5, FAM221A, FAM229B, FBXL3, FERMT2, FNDC3A, FOSL1, GADD45A, GALM, GALNS, GFM1, GNG4, GOLPH3, GPATCH2L, GPD2, GPR137, GRPEL1, GTF3C6, GUCA1B, H1-1, HBD, HDHD2, HEATR1, HLA-DQA1, HNRNPA1, HPF1, HROB, HS3ST3B1, HUS1, ICAM5, IFNAR1, IFT46, IL33R, IQGAP1, ITGA2, ITGB1BP1, ITPKC, KCTD11, KCTD20, KIF1B, KLRD1, KRT14, LIPA, LIPN, LMBRD1, LRP8, LRRC57, LSM5, LSP1, LTBP2, LUC7L2, MAGOHB, MAP1LC3B, MARK3, MCFD2, MCM9, MED23, MEIOB, METTL13, MLST8, MPRIP, MRI1, MS4A6A, MTFR1, MTHFD1, MTOR, NADK, NBPF14, NDST1, NDUFB8, NDUFB9, NIPAL4, NLRP3, NOD2, NSF, NUP50, OGDH, OMA1, OSTF1, PAK2, PBLD, PCNA, PDCD1, PDCL3, PDE7A, PDIA4, PEG10, PHLDB1, PICALM, PNP, POU2AF1, PPIP5K2, PPP1R18, PPP2R5A, PPP3R1, PRELID1, PRKAR1A, PRKCD, PRPF18, PSMD3, QDPR, RAD54L2, RAET1L, RANBP9, RASGEF1B, RASSF4, RBBP6, RETREG2, RIN3, RNF169, RNF40, RRAS2, RRP1, S100A8, S100A9, S100P, SACM1L, SCARF1, SDC4, SDCBP, SDK1, SEC14L1, SEC14L2, SFXN2, SGK1, SGTB, SIGLEC12, SIMC1, SIPA1L1, SIRT1, SLC1A4, SLC2A1, SLC35A5, SLC39A6, SLC41A3, SLFNL1, SMAD3, SMG9, SMIM20, SMU1, SNX9, SREBF2, SRP19, SSU72, ST14, STAM, STIMATE, STIMATE-MUSTN1, STON1-GTF2A1L, STXBP3, SURF1, SYNJ2, TAS2R31, TDP1, TENM2, TEX261, TGFBRAP1, TMBIM4, TMED8, TMEM129, TMEM165, TMEM177, TMEM273, TNFRSF9, TTC32, TTF2, TUBA1C, TXN, UBA6, UBTD2, UPK3A, UPP1, USP49, WDR82, XAB2, ZMAT2, ZNF107, ZNF284, ZNF432, ZNF45, ZNF597, ZNF738, ZNRF2, ZRANB2
Column: 13059_2021_2334_MOESM1_ESM.xlsx-Table_S3-Unnamed_1
Caption: chosen to maximize the number of significant QTLs (Storey’s q-value < 0.05) (Additional File **1**)  Additional file 1 A master file for Table S1-8

Genes (11): ERAP2, GSDMB, IRGM, KSR1, MLX, NDFIP1, ORMDL3, RNASET2, SULT1A2, TUFM, ZBTB38
Column: 13059_2021_2334_MOESM1_ESM.xlsx-Table_S5-Unnamed_1
Caption: chosen to maximize the number of significant QTLs (Storey’s q-value < 0.05) (Additional File **1**)  Additional file 1 A master file for Table S1-8

Genes (7): CAMK2G, CARD9, CD244, CERKL, ITGA4, PNMT, RTEL1
Column: 13059_2021_2334_MOESM1_ESM.xlsx-Table_S6-Unnamed_1
Caption: chosen to maximize the number of significant QTLs (Storey’s q-value < 0.05) (Additional File **1**)  Additional file 1 A master file for Table S1-8

Genes (1183): ABCA7, ABCB9, ABCC5, ABCD3, ABHD2, ABI1, ABO, ACADVL, ACAP1, ACD, ACMSD, ACO2, ACP2, ACTA2, ACTR1B, ACVR2B, ADAMTSL1, ADCY3, ADCY6, ADCY7, ADORA2B, ADSS2, AFF1, AGAP3, AGAP6, AHI1, AHSA1, AKAP13, AKR1A1, AKT3, AKTIP, ALDH2, ALDH8A1, AMZ1, ANAPC4, ANGPTL3, ANKDD1A, ANKRD27, ANKRD36C, ANKRD44, ANKRD54, ANKRD55, ANP32B, ANTXR2, AOPEP, AP1M2, AP3S2, AP4B1, APBB1IP, APH1B, APOA2, APOBR, APOL3, APOLD1, ARFIP1, ARFRP1, ARG1, ARHGAP15, ARHGAP30, ARHGAP39, ARHGEF26, ARID5A, ARL17A, ARL17B, ARPC1B, ARPC3, ARPIN-AP3S2, ARPP21, ARRB2, ARVCF, AS3MT, ASB16, ASB3, ASCC2, ATF1, ATF7IP, ATG10, ATG16L1, ATG9A, ATM, ATP11B, ATP1B3, ATP6V0D1, ATP6V1D, ATP6V1E1, ATRIP, ATXN1, ATXN2L, AVIL, AXIN1, AZIN1, B3GAT3, B4GALT1, BACH2, BANF1, BANK1, BAZ2B, BBC3, BCAR1, BCAS1, BCKDK, BCL2L13, BCL7B, BET1L, BICC1, BIN1, BLK, BLTP3A, BMAL1, BMP2K, BMPR2, BNIPL, BOLA2, BOLL, BRD7, BRK1, BST1, BYSL, C11orf65, C1GALT1, C1QTNF4, C1QTNF7, C1orf226, C3AR1, C3orf49, C4BPA, C5orf47, C6orf163, C6orf62, C8orf58, C8orf82, CACNA1S, CAMK1D, CAMK2G, CAMK4, CANX, CARD11, CARD9, CARF, CASP8, CASP9, CASS4, CATSPERB, CBX5, CC2D2A, CCDC116, CCDC125, CCDC47, CCDC85B, CCDC88B, CCDC9, CCDC92, CCDC97, CCL15, CCNL1, CCNT2, CCR1, CCRL2, CCS, CD151, CD164, CD244, CD300LF, CD37, CD46, CD52, CD9, CDA, CDC123, CDC14A, CDC16, CDC26, CDC42, CDC42BPA, CDC7, CDIN1, CDK10, CDK2AP1, CDK7, CENPE, CENPW, CEP170, CEP19, CEP85, CEPT1, CERKL, CFL1, CHAC2, CHAF1A, CHMP3, CHORDC1, CHP1, CHRNB1, CHRNE, CHSY1, CIAO1, CIMAP1A, CISD1, CISD2, CKB, CLEC18A, CLEC2D, CLIC4, CLK4, CLN3, CLP1, CMKLR1, CNIH4, CNN2, CNNM2, CNOT9, CNPPD1, CNRIP1, COA8, COG1, COG8, COL4A1, COMMD7, COPS3, COQ5, COQ8A, COX14, COX5A, COXFA4L3, CPEB4, CPLANE2, CR1, CRACR2B, CRAT, CREB5, CRELD2, CRIP3, CRTC3, CRY2, CSF1R, CSK, CSPG5, CSTF1, CTDP1, CTNND1, CTSK, CTSZ, CUL1, CUL2, CXCR1, CXCR2, CXCR6, CYB5D1, CYLD, CYP27A1, CYP2A6, DACH1, DAGLB, DALRD3, DARS1, DCAF16, DCAKD, DCBLD1, DCLRE1B, DCUN1D4, DDB2, DDI2, DDX42, DEF6, DEMA1, DENND2D, DENND4A, DESI1, DGCR6, DGLUCY, DHFR2, DHRS9, DHX40, DIP2A, DIS3L, DLGAP5, DNAAF3, DNAJA4, DNAJC1, DNASE2, DNLZ, DNMT3B, DNMT3L, DOCK10, DOCK3, DOCK7, DOCK8, DOK6, DPP3, DRAM2, DRAP1, DST, DSTN, DUSP14, DUSP5, DVL3, DYNC1I2, DYNLT2B, EAF2, EDEM2, EDNRB, EEF1AKMT2, EEF1AKMT3, EEF1G, EFEMP2, EFS, EGLN2, EIF1AD, EIF2AK4, EIF2B1, EIF2B5, EIF3C, EIF4G3, EIF5, ELF1, ELL, ELMO1, ELMOD3, EML3, ENDOG, ENG, ENO1, ENO4, ENTR1, EPB41L2, EPB41L5, EPHA1, ERAP2, ERGIC2, ERH, ESR2, ETS2, EVI2A, EVI5, EXOC3, EXOC8, EXOSC10, FADS1, FADS2, FAM107B, FAM114A2, FAM162A, FAM170B, FAM184A, FAM185A, FAM241A, FAM43A, FAM86B1, FANCD2, FARP1, FARSA, FAS, FAT2, FBF1, FBN1, FBXO34, FCER1G, FCER2, FCGR2B, FCGRT, FCHSD1, FCRL1, FCRL2, FEM1B, FES, FGFR1, FHDC1, FHIP1A, FIS1, FLACC1, FLCN, FMNL3, FOXJ2, FOXK2, FOXO1, FRAT1, FRAT2, FTSJ3, FUBP1, FUCA1, FUT7, FYCO1, GALNT10, GAS6, GATM, GBE1, GCAT, GCC2, GCDH, GCNT2, GDPD3, GET1, GFOD2, GGCX, GGNBP2, GIMAP6, GIMD1, GIT1, GJA4, GJB3, GJB4, GJB5, GLB1, GLG1, GLIS3, GLS, GLYCTK, GMEB2, GMPPB, GNA12, GNAS, GNB2, GNB4, GOLPH3L, GOPC, GPN1, GPNMB, GPR18, GPR183, GPR35, GPR52, GPR87, GPX4, GRAPL, GRTP1, GTF2B, GTF2H2C, GTF2I, GTF2IRD2, GTF2IRD2B, GTF3A, GUCY1A2, GUSB, GYG1, H2AZ2, HAX1, HBG2, HBS1L, HDAC7, HDGF, HEATR3, HELLS, HERC1, HFM1, HHEX, HIP1, HIPK2, HIVEP3, HMBS, HMGCL, HMGN1, HNRNPK, HNRNPUL1, HORMAD1, HP1BP3, HROB, HSD11B1, HSD17B1, HSD17B12, HSD3B7, HSF2, HSP90B1, HSPA4, HSPA8, HSPE1, HYI, ICOSLG, IER5, IFI30, IFITM1, IFITM2, IFITM3, IKZF1, IKZF3, IL12RB1, IL18R1, IL27, IL4R, IL5, IL6ST, IL7, IMP3, IMPG2, INHBB, INO80E, INTS5, IPMK, IQCN, IQGAP1, IQSEC1, IRF5, IRF6, ISCA2, ITGA1, ITGA4, ITGA9, ITGB8, ITIH4, ITPKB, IVNS1ABP, JAZF1, JMJD6, JMJD7, KANK2, KANSL1, KBTBD2, KCNMA1, KCNN4, KCTD11, KCTD13, KCTD2, KDELR2, KHNYN, KIAA0930, KIF11, KIF1B, KLHL26, KLHL42, KLHL5, KLHL7, KLRC4, KRABD3, KRI1, KRT12, KRTAP4-12, KRTAP4-4, KRTAP4-5, KRTAP4-6, KSR1, L3MBTL3, LAPTM5, LBH, LCA5L, LCLAT1, LDLRAP1, LIF, LIMA1, LIME1, LIMS1, LIPA, LMAN2, LNPEP, LPAR1, LPAR2, LRRC17, LRRC25, LRRC37A, LRRC37A2, LRRC66, LRRIQ4, LRRK2, LRWD1, LSM4, LSP1, LTBP2, LTBP3, LTBP4, LTBR, LY9, LYRM4, LYZ, MACF1, MACO1, MAF1, MAFF, MAK16, MAN2C1, MANBA, MAP1LC3A, MAP2K1, MAP2K3, MAP3K11, MAP3K3, MAP3K5, MAP4, MAP4K4, MAPK3, MAPK8IP1, MAPKAPK3, MARK3, MARS2, MAST3, MAST4, MBD5, MCL1, MCM3AP, MCM9, MDM4, MED12L, MED23, MED8, MEPCE, MERTK, MFAP3, MINK1, MLEC, MLLT10, MLLT11, MLLT6, MLX, MMEL1, MMP14, MOSPD3, MPHOSPH9, MPI, MPRIP, MRAS, MRM1, MRPL21, MRPL23, MRPL52, MS4A4A, MS4A4E, MS4A6A, MS4A6E, MSL1, MSRA, MTA2, MTF2, MTIF3, MTNAP1, MTOR, MTX1, MUC1, MUSK, MVP, MXD3, MYBPC3, MYL5, MYO1D, MYRF, NAA60, NAALAD2, NACA, NADK, NAT9, NBEAL2, NCF1, NCF4, NCKIPSD, NCOA4, NCOR1, NDFIP1, NDOR1, NDUFAF1, NDUFAF6, NDUFS2, NECAP1, NEGR1, NEK6, NELFCD, NFATC1, NFATC3, NFE2, NFKB1, NHEJ1, NHERF1, NKD1, NLRC5, NMT1, NNT, NOC3L, NOD1, NOS1AP, NPAT, NPC1, NPC2, NPEPPS, NPIPB6, NR1I3, NRBF2, NRG2, NRN1, NSF, NSMCE1, NT5C2, NT5DC2, NTAN1, NUAK2, NUDT14, NUDT5, NUFIP2, NUMB, NUP160, NUP205, NUP42, NUSAP1, NUTF2, OIP5, OLA1, OLIG1, OLIG2, OPRL1, ORC4, OSER1, OXA1L, P2RY13, P4HA2, PABPC1L, PACC1, PACSIN2, PADI4, PADI6, PAK1IP1, PAPLN, PAQR3, PARK7, PARP10, PBX4, PCGF3, PCMTD2, PCOLCE, PCYT1A, PDCD5, PDE6D, PDHB, PDLIM4, PDPK1, PDS5B, PELO, PEX13, PFKP, PGP, PHF13, PHF2, PIGL, PIGV, PIGW, PIK3R3, PILRA, PILRB, PIM3, PINK1, PITHD1, PKIA, PKN3, PKP4, PLA2G4B, PLAC8, PLB1, PLCL1, PLCL2, PLD3, PLEKHA1, PLEKHA5, PLEKHG6, PLN, PM20D1, PM20D2, PNKD, PNRC1, POFUT3, POFUT4, POLI, POLR2E, POLR2J, POLR2L, POM121C, POU6F1, PPARG, PPDPF, PPFIA4, PPIF, PPIL1, PPIP5K1, PPIP5K2, PPL, PPM1M, PPP1CB, PPP1R16A, PPP1R1B, PPP1R35, PPP2R3C, PPP2R5A, PPP3CA, PPP5C, PPP6C, PRAM1, PRG2, PRIM1, PRKAG3, PRKCB, PRKD3, PRODH, PRORP, PROSER2, PRR14, PRTN3, PRXL2B, PSEN1, PSEN2, PSMB7, PSMC3, PSMD3, PSMD9, PSRC1, PTGER4, PTK6, PTMA, PTPA, PTPN21, PTPRCAP, PTPRJ, PTRH2, PURB, PXK, PYCR3, QPCT, RAB23, RAB2A, RAB34, RAB40B, RAB4B, RAB5B, RAB5C, RABEPK, RAD9B, RALB, RALGAPA1, RAP2A, RASA2, RASL11A, RBL2, RBM25, RBMS1, RBMS2, RBPJ, RCN1, RCN3, RCOR1, RCVRN, REL, REST, RETREG2, RETSAT, RFT1, RFX7, RGCC, RGS14, RGS19, RHCE, RHD, RIC8A, RIGI, RIMKLB, RIT1, RMDN1, RMI1, RNASE2, RNASEH2C, RNASET2, RNF145, RNF40, RNFT1, RPA2, RPN1, RPS23, RPS26, RPS6, RPS6KA1, RPS6KA2, RPS6KB1, RPS6KB2, RRP1B, RSRC2, RWDD3, RYBP, RYK, S100A1, S100A12, S100A13, S100A9, S1PR3, SAMD15, SAMHD1, SANBR, SAT2, SCAMP1, SCAP, SCARB2, SCD, SCO2, SCPEP1, SDCCAG8, SEMA7A, SENP7, SEPHS2, SERINC1, SERPINC1, SESN3, SF3A3, SFMBT1, SGCB, SH3BGRL3, SH3YL1, SHISA5, SIGLEC5, SIGLEC9, SIK2, SLC12A2, SLC12A7, SLC13A4, SLC15A2, SLC22A5, SLC23A3, SLC25A24, SLC26A6, SLC26A9, SLC27A6, SLC30A9, SLC31A1, SLC31A2, SLC35B4, SLC35D2, SLC35E2B, SLC36A1, SLC38A12, SLC38A9, SLC39A13, SLC39A9, SLC40A1, SLC41A1, SLC44A2, SLC45A4, SLC49A3, SLC4A1AP, SLC5A11, SLC7A10, SLC7A7, SLC9A3, SLC9D1, SLFN12L, SLFN14, SLIT1, SMARCD2, SMARCE1, SMDT1, SMIM19, SMIM8, SMPD2, SMPDL3B, SNAPIN, SNRNP27, SNRPC, SNX32, SP1, SPAG7, SPATA2L, SPATA32, SPATA7, SPATC1, SPATS2L, SPDYE3, SPHK1, SPMIP3, SPON1, SPPL2A, SPSB1, SPTBN1, SRPK1, SRR, SRSF12, SRSF9, SSBP4, SSH2, SSNA1, SSR3, ST7, ST7L, STAG3, STARD3, STARD7, STIM1, STIMATE, STIMATE-MUSTN1, STK24, STMN3, STMP1, STON2, STRADA, STRN, STX1B, STX4, STX7, SUCO, SUFU, SULT1A1, SULT1A2, SULT1A3, SULT1A4, SUN2, SUOX, SWT1, SYK, SYN2, SYNGR1, SYT11, SZT2, TADA2A, TAGLN2, TARBP2, TBC1D12, TBCA, TBCK, TBX6, TCF7L2, TCP11, TEF, TENT4B, TESK2, TET2, TFRC, TGFB1, TGOLN2, THBS3, THEMIS2, THOC7, THRA, THSD1, TIGD4, TIMM23, TLE4, TLK1, TLR6, TMED5, TMED8, TMEM106C, TMEM121B, TMEM127, TMEM131L, TMEM170A, TMEM170B, TMEM185B, TMEM258, TMEM50A, TMEM81, TMOD3, TMX2, TNFRSF10B, TNFRSF10C, TNFRSF14, TNFRSF1A, TNFSF12, TNFSF12-TNFSF13, TNFSF14, TNFSF15, TNNI2, TNNI3, TNNT1, TNNT3, TOM1, TOMM40L, TOMM6, TOP3B, TP53BP1, TP53INP1, TPM2, TPPP, TPST1, TPX2, TRABD, TRAF1, TRERF1, TREX1, TRIM22, TRIM24, TRIOBP, TRIP12, TRMT2A, TRPT1, TSC22D4, TSFM, TSNARE1, TSPAN14, TSPAN31, TSPAN9, TSPO, TSSK6, TTC16, TTC19, TTC28, TTC34, TTLL4, TTN, TUBD1, TUFM, TWF2, TYMP, U2SURP, UBA7, UBAP2, UBASH3A, UBASH3B, UBE2E2, UBE2L3, UBN1, UBXN11, UFL1, UGT2B17, ULK3, ULK4, UNC119B, UNC13D, UNC5C, UPF3A, UPK3B, UQCC3, USF1, USP3, USP30, USP37, USP38, USP49, VAMP3, VAMP5, VCF1, VKORC1, VKORC1L1, VLDLR, VPS11, VPS13A, VPS29, VWF, WBP2, WDR19, WDR36, WDR5B, WDR6, WDR73, WNT2B, XBP1, XKR6, XPO1, XPO6, YBX3, YEATS4, YPEL3, YPEL4, YWHAB, YY1AP1, ZBED4, ZBTB18, ZBTB25, ZBTB26, ZBTB38, ZC2HC1A, ZC3HAV1, ZCCHC7, ZCCHC8, ZDHHC18, ZDHHC5, ZDHHC6, ZDHHC8, ZFAND2A, ZFAND2B, ZFAND6, ZFP90, ZFP91, ZFTRAF1, ZGLP1, ZMAT3, ZMIZ2, ZNF132, ZNF142, ZNF211, ZNF212, ZNF282, ZNF292, ZNF318, ZNF366, ZNF414, ZNF584, ZNF605, ZNF655, ZNF746, ZNF76, ZNF786, ZNF800, ZNF831, ZNF875, ZNHIT3, ZSWIM7, ZYX
Column: 13059_2021_2334_MOESM3_ESM.xlsx-eQTL_BLUEPRINT-Unnamed_3
Caption: set of 72 well-powered GWAS, including 14 for autoimmune diseases (11 unique disease types), **3**  Additional file 3 A table for all colocalization results

Paper: PMC8082814 (part 1 of 2)
